Paper: PMC12796476
Gene lists read by software from the paper's tables and supplementary files (Rummagene). Names were converted to human gene symbols, whatever the organism studied; row order is not kept.

Column: 41467_2025_67068_MOESM4_ESM.csv--GeneSymbol
Genes (111): ABRACL, AKT1S1, APEX1, API5, ARPP19, ATOX1, BTF3, C11orf98, C1orf52, C5orf22, C9orf78, CARMIL2, CCDC12, CCDC124, CCDC32, CCNA2, CCT6A, CCT8, CDV3, CNBP, CPLX1, EDF1, EIF1, EIF4B, ENSA, FAM32A, FAU, FTH1, GGCX, GKAP1, GON7, GPALPP1, GTF2F1, GTF2F2, HEXIM1, HMGB1, HYPK, IRF2BP2, JPT1, JPT2, KHDC4, KHSRP, KIAA1143, KIF2A, LZIC, MCRIP1, MEA1, MOB1B, NACA, NBDY, NF2, NHERF1, NSFL1C, NSMAF, NUDC, NUFIP2, PAGR1, PAIP2B, PAWR, PIN4, PPP1R11, PPP1R2, PRRC2B, PSG1, PSME3, PSME3IP1, PTMA, PYM1, RAMAC, RBIS, RNF146, RNF25, RP9, RPL19, RPL29, RPL31, RPL36A, RPL37, SERBP1, SGO1, SOX12, SPAG7, SPDL1, SRA1, STIP1, SZRD1, TACC3, TCEAL4, TFG, TIAL1, TTC9C, TXLNA, TXLNG, TXNL1, UBAP2, UBE2A, UBE2K, UBE2V1, UBFD1, WIPF2, YAE1, YAP1, YBX1, YBX3, YTHDF3, YWHAB, ZC3H15, ZFAND6, ZNF428, ZNF696, ZRANB2

Column: 41467_2025_67068_MOESM5_ESM.csv--GeneSymbol
Genes (236): ACTG1, ACVR2B, ADGRE5, AGRN, AHR, AIRIM, AMD1, AMOTL1, ANKRD13B, APOE, ARC, AREL1, ARL4D, ARL5B, ARMCX5, ARRDC4, ARSJ, ASB3, AZIN1, B9D1, BEND4, BFAR, BMP7, BTBD1, C4A, C4BPA, C6orf89, CCDC120, CCDC14, CCDC142, CCN1, CCN2, CCNB1IP1, CCND2, CD109, CDC25C, CDC6, CDC7, CDK17, CDKL1, CENPM, CEP295, CEP85L, CHRNA5, CHST12, CHSY3, CIB1, CILP2, CLDN6, CLSTN1, CLU, CMTM7, CNIH4, CNKSR3, CNTNAP1, COL18A1, COMMD4, CRELD1, CSTPP1, CTDNEP1, CTNNAL1, CYB5D2, DDIT4, DENND3, DEPDC1B, DEPDC7, DHFR, DIAPH3, DIPK1A, DIPK2A, DNA2, DNAH17, DNAJB5, DNAJB9, DTX2, DTX3L, DUSP1, DUSP14, EDEM1, EGFL7, ENC1, ENDOD1, EVPL, EXT2, F2, F2RL1, FADS3, FAIM, FAM216A, FANCL, FAR2, FARP2, FAT1, FEM1C, FERMT3, FERRY3, FGD6, FOSB, FRMD5, FRMD8, FUT6, GADD45A, GCH1, GEM, GINM1, GPAA1, GPC1, GPC4, GPC6, GUCD1, HBQ1, HDX, HROB, HS3ST3A1, HSPG2, IKZF1, IQCB1, ITPR3, ITPRIPL1, KIF27, KLHL15, KLHL18, KLHL21, KLHL23, KLHL9, LAMA5, LAMB1, LAMB2, LATS2, LDLR, LEMD2, LOX, LRP12, LRP5, LRRC34, LRRC8E, MACIR, MAPK8IP2, MELK, MGAT5, MLX, MOAP1, MYO10, MYO19, MYO9A, NEDD4L, NEIL3, NEK2, NKIRAS1, NKX1-1, NOCT, NPRL2, NRP2, NXPH4, OAZ1, ODF2L, OTUD1, PARP12, PARPBP, PAX9, PCSK5, PCSK6, PKN3, PLAAT3, POLH, POPDC1, PPP1R3B, PRG4, PTPN14, RASEF, RASGRP2, RBM41, RFWD3, RGS16, RHOB, RIPK4, RND3, RTKN2, RTL6, RUNDC3B, SACK1G, SAPCD2, SARAF, SDC4, SELENOT, SEMA3E, SENP2, SERPINC1, SGCB, SGSH, SGSM3, SIK2, SLC35F2, SLC35H1, SLIT2, SNAP47, SPATA13, SPSB3, SSR2, ST7, SUCO, SUN1, SYDE1, SYDE2, SYT7, TAP2, TCHP, TCTN2, TELO2, TFPI, TIFA, TIMP1, TLL2, TMEM259, TMEM39B, TMEM41A, TMEM43, TMPPE, TNC, TNFAIP1, TNFSF9, TPGS2, TRAIP, TRIM14, TRIM37, TRPC4AP, TSTD2, TTC31, UGGT2, USP18, USP53, WLS, WSB1, XRCC2, ZNF655, ZYG11A
